Gene lists read by software from the paper's tables and supplementary files (Rummagene). Names were converted to human gene symbols, whatever the organism studied; row order is not kept.

Genes (218): AASS, ABCC1, ABCC4, ABR, ACADSB, ACO1, ACOT8, ADAMTS1, AGTPBP1, AHCYL2, AHSG, AKAP9, ALCAM, ALG3, APLP2, APOA1, APP, ARHGAP19, ARHGEF11, ATAD2, ATP1A3, ATP1A4, ATRX, AUP1, AURKA, BRCC3, BUD31, C10orf90, CAMK2G, CCAR2, CCDC6, CCN1, CCN2, CCNB1, CD276, CDC23, CDH2, CIRBP, CLASP2, CLINT1, CMYA5, COL4A1, COL4A2, COL5A2, CRIM1, CTNNA1, CTNNAL1, CTNNB1, CUL1, CYP51A1, DAPK3, DCBLD2, DDX17, DDX19A, DHX36, DIP2B, DLG1, DNAJB1, DSG1, DSG2, EEF1A2, EFEMP1, EGFR, EHD1, EHD2, EMC8, ERAP1, ERLIN1, ERO1A, F3, FAM194C, FBN1, FMO4, FN1, FSTL1, FTL, G3BP1, G3BP2, GABRB3, GC, GFAP, GFRA1, GFUS, GNG5, GPHN, GRN, GTF2I, GTF3C5, H1-10, HBA1, HELLS, HGFAC, HLTF, HNRNPA2B1, HNRNPF, HNRNPH1, HNRNPH2, HNRNPLL, HSPG2, HTR3B, IGFBP7, INTS7, IPO4, ITGA1, JAK1, JUNB, KAZN, KDELR1, KIFC1, KRT33A, KRT84, LAMB2, LAMP2, LGALS3BP, LMOD1, LOX, LRATD2, LRP1, LRRN1, LSM7, LTBP2, LTF, MACROD1, MAPRE2, MATN2, MBD5, MFF, MRPL13, MRPL24, MRPL38, MT-ND4, MTA1, MYEF2, MYO1C, NEK2, NEK7, NENF, NEURL4, NF2, NLRP1, NLRP14, OFD1, OXTR, P4HTM, PAK4, PBXIP1, PCBP4, PCM1, PDE4DIP, PFAS, PHF8, PICALM, PKP2, POLDIP3, PSMD8, PVR, PXN, QKI, QSOX1, RAB23, RABL3, RAG1, RDH10, RGS7, RMDN1, RNASET2, RO60, RPP38, RPS9, RTN2, SCD, SDC2, SEC14L2, SEMA7A, SH3GLB1, SLC25A37, SMU1, SNCB, SNX19, SOD2, SPARC, SPTBN2, SRRT, SSBP1, STBD1, STX5, SUGP2, SYNGR2, TDRKH, TFB1M, TGFB2, TGOLN2, TM4SF1, TMBIM6, TMEM59, TPD52L1, TPM1, TPRN, TRAF3IP3, TRRAP, TXLNG, TXNDC15, TXNDC17, UBAP2L, USP16, USP24, VIM, WDR19, XRN2, XTBD1, YBX1, YBX3, YTHDF2, ZC3H14, ZC3H18, ZFYVE19, ZNF280D, ZNF831
Column: Table_8.xlsx-Sheet2-Unnamed_1
Caption: VZV infection, encompassing 99 upregulated and 101 downregulated proteins compared to mock-infected ARPE-19 cells (**Supplementary Table S8**)  Click here for additional data file

Genes (98): ACTR1A, AHSG, ALB, ANXA2, AP2M1, ARHGAP40, ATP2B4, ATXN10, BAG3, CA9, CCDC47, CCN1, CD99, CDC37, CFL2, CNPY4, CNTN3, COTL1, CPNE3, CTNNB1, CTSZ, DCBLD2, DCTPP1, DDX21, DDX3X, DYNC1H1, EIF3E, ETF1, EWSR1, FAM120A, FDXR, FLNA, FLNB, FUBP3, G3BP2, GBE1, GGCT, GPC1, GPS1, GRSF1, GSTM2, HADHA, HLA-B, IL18, ITGA5, LARS1, LOX, LRPPRC, MAN2A1, MAP1B, MELTF, MIX23, MTDH, NAGK, NCAPH, NDRG1, NOP56, NPEPPS, PAPSS1, PCBP2, PDCD6IP, PEA15, PFN2, PHB2, PHGDH, PITPNB, PLAA, PPIF, PPP2R1A, PRKDC, PSMB2, PSMD2, PSMD4, RAB3B, RETSAT, RPL18A, SEPTIN11, SERPINB6, SERPINE1, SPARC, SPTAN1, SRSF10, STAT1, TCOF1, TGFBI, THBS1, TMCO1, TMEM165, TPM1, TPM2, TUBB2B, TXLNA, TXNDC17, UBE2I, UFM1, VARS1, YBX1, YBX3
Column: Table_6.xlsx-Sheet1-Unnamed_1
Caption: identified 100 host proteins of interest (POIs), including 20 upregulated and 80 downregulated POIs (**Supplementary Table S6**)  Click here for additional data file

Genes (11): AHSG, CCN1, CTNNB1, DCBLD2, G3BP2, LOX, SPARC, TPM1, TXNDC17, YBX1, YBX3
Column: fmicb-11-01179.nxml--Gene_Name
Caption: affected the expression of 11 host proteins, including one upregulated and 10 downregulated proteins (**Table 4**)  Host proteins affected by both HSV-1 and VZV infectionAHSGCTNNB1CYR61DCBLD2G3BP2LOXSPARCTPM1TXNDC17YBX1YBX3

Genes (12): ACADSB, APP, EHD1, EHD2, G3BP2, GNG5, HNRNPA2B1, MAPRE2, PBXIP1, RAB23, SSBP1, TPM1
Column: Table_9.xlsx-Blad1-Unnamed_2
Caption: previously reported to downregulate EGFR expression (Shu et al., 2015; Kulej et al., 2017) (**Supplementary Table S9**)  Click here for additional data file

Genes (43): ABR, AKAP9, ALCAM, BUD31, CAMK2G, CCN1, CCN2, CIRBP, COL5A2, EGFR, EMC8, ERAP1, ERLIN1, ERO1A, FBN1, FN1, FSTL1, G3BP1, HNRNPF, HNRNPH1, HNRNPLL, IGFBP7, JAK1, LAMB2, LMOD1, MTA1, MYEF2, NEK7, POLDIP3, PSMD8, PXN, QKI, SEC14L2, SPARC, TGOLN2, TMEM59, TXNDC17, UBAP2L, USP24, YBX1, YBX3, YTHDF2, ZC3H14
Column: Table_9.xlsx-Blad1-Unnamed_6
Caption: previously reported to downregulate EGFR expression (Shu et al., 2015; Kulej et al., 2017) (**Supplementary Table S9**)  Click here for additional data file

Genes (1517): AARS1, AASDHPPT, ABCE1, ABCF1, ABCF2, ABI1, ACAA2, ACADVL, ACAT1, ACAT2, ACIN1, ACLY, ACO2, ACOT7, ACP1, ACSL3, ACSL4, ACTBL2, ACTC1, ACTG1, ACTN1, ACTN4, ACTR1A, ACTR2, ACTR3, ACY1, ADAR, ADH5, ADI1, ADK, ADRM1, ADSL, ADSS2, AFG2B, AGFG1, AGPS, AHCY, AHNAK, AHNAK2, AHSA1, AHSG, AIMP2, AIP, AK2, AK3, AKAP12, AKR1A1, AKR1B1, AKR1C3, AKR7A2, ALB, ALCAM, ALDH18A1, ALDH1A3, ALDH1B1, ALDH2, ALDH3A2, ALDH4A1, ALDH7A1, ALDH9A1, ALDOA, ALDOC, ALYREF, ANP32A, ANP32B, ANP32E, ANXA1, ANXA11, ANXA2, ANXA3, ANXA4, ANXA5, ANXA6, ANXA7, AP1G1, AP2A1, AP2A2, AP2B1, AP2M1, AP2S1, APEH, APEX1, API5, APMAP, APRT, ARCN1, ARF1, ARF4, ARF5, ARHGAP1, ARHGAP18, ARHGAP40, ARHGDIA, ARHGEF19, ARL1, ARL3, ARL6IP1, ARL6IP5, ARPC1A, ARPC1B, ARPC2, ARPC4, ARPC5, ARPC5L, ASCC2, ASNS, ASPH, ATAD3A, ATIC, ATL3, ATP1A1, ATP1B1, ATP1B3, ATP2A2, ATP2B4, ATP5F1A, ATP5F1B, ATP5F1C, ATP5IF1, ATP5MF, ATP5MG, ATP5MK, ATP5PB, ATP5PD, ATP5PF, ATP5PO, ATP6V0D1, ATP6V1A, ATP6V1B2, ATP6V1D, ATP6V1E1, ATP6V1G1, ATXN10, B2M, BAG2, BAG3, BASP1, BAX, BCAP31, BCAT1, BCCIP, BCL2L13, BCLAF1, BLMH, BLVRA, BLVRB, BOP1, BPNT1, BROX, BSG, BTF3, BTF3L4, BUB3, BZW1, BZW2, C1QBP, CA9, CACYBP, CAD, CALD1, CALM1, CALML3, CALR, CALU, CAND1, CANX, CAP1, CAPN1, CAPN2, CAPNS1, CAPRIN1, CAPZA1, CAPZA2, CAPZB, CARHSP1, CARS1, CASP3, CAST, CAT, CAV1, CAVIN1, CBR1, CBX3, CCAR2, CCDC124, CCDC47, CCDC6, CCN1, CCT2, CCT3, CCT4, CCT5, CCT6A, CCT7, CCT8, CD276, CD44, CD59, CD81, CD9, CD99, CDC37, CDC42, CDC42BPB, CDH2, CDK1, CDV3, CFL1, CFL2, CHCHD3, CHMP4B, CHORDC1, CHP1, CIAO1, CIAPIN1, CIRBP, CKAP4, CLIC1, CLIC4, CLIC6, CLPTM1, CLTA, CLTB, CLTC, CMPK1, CNBP, CNDP2, CNN2, CNN3, CNP, CNPY2, CNPY4, CNTN3, COMT, COPA, COPB1, COPB2, COPE, COPG1, COPS2, COPS8, COPS9, COPZ1, CORO1C, COTL1, COX17, COX4I1, COX5A, COX5B, COX6B1, COX6C, COX7C, COXFA4, CPNE1, CPNE3, CPPED1, CPSF6, CPSF7, CRELD2, CRK, CRKL, CRYAB, CS, CSDE1, CSE1L, CSNK2A2, CSNK2B, CSRP2, CSTB, CSTF2, CTBP1, CTNNA1, CTNNB1, CTNND1, CTPS1, CTSA, CTSB, CTSC, CTSD, CTSH, CTSL, CTSZ, CTTN, CUTA, CXADR, CYB5B, CYB5R3, CYC1, CYCS, DAD1, DAP3, DARS1, DAZAP1, DBN1, DBNL, DCBLD2, DCPH1, DCTN2, DCTPP1, DDAH1, DDAH2, DDB1, DDOST, DDT, DDX1, DDX17, DDX18, DDX19A, DDX21, DDX39A, DDX39B, DDX3X, DDX46, DDX49, DDX5, DECR1, DEK, DENR, DHFR, DHX15, DHX9, DKC1, DLD, DLG1, DLST, DNAH9, DNAJA1, DNAJA2, DNAJB1, DNAJB4, DNAJC8, DNM1L, DNM2, DNMT1, DPP3, DPPA4, DPY30, DPYSL2, DPYSL3, DRG1, DRG2, DSG2, DSTN, DTD1, DTYMK, DUSP3, DUT, DYNC1H1, DYNC1I2, DYNC1LI1, DYNC1LI2, DYNLL2, DYNLRB2, DYSF, ECH1, ECHS1, ECPAS, EDF1, EEA1, EEF1A1, EEF1B2, EEF1D, EEF1E1, EEF1G, EEF2, EFTUD2, EGFR, EHD1, EHD4, EIF1, EIF1AY, EIF2S1, EIF2S2, EIF2S3, EIF3A, EIF3B, EIF3CL, EIF3D, EIF3E, EIF3F, EIF3G, EIF3H, EIF3I, EIF3J, EIF3L, EIF3M, EIF4A1, EIF4A2, EIF4A3, EIF4B, EIF4E, EIF4G1, EIF4G2, EIF4H, EIF5A, EIF5B, EIF6, ELAVL1, ELOB, EMD, EMG1, EML4, ENAH, ENO1, ENO2, EPB41L2, EPHA2, EPRS1, EPS15L1, EPS8L2, ERGIC1, ERGIC3, ERLIN1, ERLIN2, ERO1A, ERP29, ERP44, ESD, ESYT1, ETF1, ETFA, ETFB, ETHE1, EWSR1, EZR, F3, FABP5, FAM107B, FAM114A1, FAM120A, FAM162A, FARSA, FARSB, FASN, FAU, FBL, FDPS, FDXR, FEN1, FERMT2, FGF2, FH, FHL1, FHL2, FIS1, FKBP1A, FKBP2, FKBP3, FKBP4, FLII, FLNA, FLNB, FLNC, FN1, FNTA, FSTL1, FTSJ3, FUBP1, FUBP3, FUS, FXR1, G3BP1, G3BP2, G6PD, GAA, GALE, GALK1, GALNT2, GANAB, GAPDH, GART, GATD3, GBE1, GCN1, GDI1, GDI2, GET3, GFPT1, GGCT, GGH, GIGYF2, GINS4, GLB1, GLG1, GLO1, GLOD4, GLRX3, GLS, GLUD1, GLUL, GM2A, GMFB, GMPS, GNA11, GNAI1, GNAI2, GNAI3, GNAS, GNB1, GNB2, GNG12, GNPDA1, GNS, GOLM2, GORASP2, GOT1, GOT2, GPC1, GPI, GPNMB, GPS1, GRHPR, GRN, GRSF1, GRWD1, GSDME, GSN, GSPT1, GSR, GSTK1, GSTM2, GSTM3, GSTO1, GSTP1, GTF2I, GTPBP4, GYS1, H1-1, H1-2, H1-4, H2AC20, H2AC21, H2AZ1, H2BC12, H2BC15, H2BC17, H2BC5, H3-3A, H3C1, H3C15, H4C1, HACD2, HACD3, HACL2, HADH, HADHA, HADHB, HARS1, HAT1, HBA1, HDAC2, HDGF, HDGFL2, HDHD2, HDLBP, HEBP1, HEBP2, HEXA, HEXB, HGS, HIBADH, HINT1, HK1, HK2, HLA-A, HLA-B, HMGA1, HMGB1, HMGB2, HMGCS1, HMGN1, HMGN2, HMOX1, HNRNPA0, HNRNPA1, HNRNPA2B1, HNRNPA3, HNRNPAB, HNRNPC, HNRNPD, HNRNPDL, HNRNPF, HNRNPH1, HNRNPH3, HNRNPK, HNRNPL, HNRNPM, HNRNPR, HNRNPU, HNRNPUL1, HNRNPUL2, HP1BP3, HPRT1, HSD17B10, HSD17B12, HSD17B2, HSD17B4, HSP90AA1, HSP90AB1, HSP90B1, HSPA14, HSPA1A, HSPA1L, HSPA4, HSPA4L, HSPA5, HSPA8, HSPA9, HSPB1, HSPD1, HSPE1, HSPH1, HUWE1, HYOU1, HYPK, IARS1, IDE, IDH1, IDH2, IDI1, IER3IP1, IFT25, IGF2R, IGFBP7, IKBIP, IL18, ILF2, ILF3, ILKAP, IMMT, IMPA1, IMPDH2, INF2, IPO5, IPO7, IPO9, IQGAP1, ITGA3, ITGA5, ITGAV, ITGB1, ITPA, IVL, JAGN1, JPT1, JUN, KARS1, KAZN, KHDRBS1, KHDRBS3, KHSRP, KIF5B, KPNA1, KPNA2, KPNA4, KPNA6, KPNB1, KRT1, KRT10, KRT13, KRT18, KRT2, KRT33B, KRT34, KRT7, KRT75, KRT8, KRT80, KRT9, KTN1, LAMC1, LAMP1, LANCL2, LAP3, LARP1, LARS1, LASP1, LBH, LBR, LCA5L, LDHA, LDHB, LEO1, LETM1, LGALS1, LGALS3, LGALS3BP, LGMN, LHPP, LIMCH1, LIMS1, LMAN1, LMAN2, LMNA, LMNB1, LMNB2, LONP1, LOX, LPP, LRATD2, LRP1, LRPAP1, LRPPRC, LRRC47, LRRC59, LRRFIP1, LSM14A, LSM2, LTA4H, LUC7L2, LUC7L3, LYPLA1, LZIC, M6PR, MACF1, MACROH2A1, MAGOH, MALRD1, MAN2A1, MAN2B1, MANF, MAP1B, MAP2K1, MAP4, MAP7D1, MAPK1, MAPRE1, MARCKSL1, MAT2A, MATR3, MBNL1, MBOAT7, MCM2, MCM3, MCM4, MCM5, MCM6, MCM7, MDH1, MDH2, MEF2C, MELTF, MESD, METAP1, METAP2, MGST1, MGST3, MIF, MIPOL1, MIX23, MLEC, MMS19, MOB1B, MOGS, MRPL10, MRPL41, MRPL43, MRTO4, MSN, MT-ATP6, MT-CO2, MT2A, MTA2, MTAP, MTCH2, MTDH, MTFMT, MTHFD1, MTHFD2, MTPN, MVP, MXRA7, MYBBP1A, MYDGF, MYG1, MYH10, MYH9, MYL12B, MYL6, MYL9, MYLK, MYO1C, MYO7A, MYOF, NAA15, NACA, NAGK, NAMPT, NANS, NAP1L1, NAP1L4, NAPA, NARS1, NASP, NAT10, NAXE, NCAPH, NCBP1, NCEH1, NDRG1, NDUFA5, NDUFA8, NDUFS3, NDUFV1, NEDD8, NHERF1, NIBAN2, NIT1, NIT2, NME1, NME2, NOC2L, NOLC1, NOMO1, NONO, NOP16, NOP2, NOP56, NOP58, NPC2, NPEPPS, NPLOC4, NPM1, NPM3, NPTN, NQO1, NSF, NSFL1C, NSUN2, NT5DC1, NT5E, NUCB1, NUCB2, NUCKS1, NUCLEOLIN, NUDC, NUDCD3, NUDT21, NUDT5, NUMA1, NUP133, NUP155, NUP214, NUP62, NUP93, OAS3, OAT, OCIAD1, OCIAD2, OLA1, OSTC, OTUB1, OXCT1, OXSR1, P3H4, P4HA1, P4HA2, P4HB, PA2G4, PABPC1, PABPC4, PABPN1, PAFAH1B1, PAFAH1B2, PAFAH1B3, PAICS, PALLD, PAPSS1, PAPSS2, PARK7, PARP1, PAWR, PCBD1, PCBP1, PCBP2, PCDHB9, PCMT1, PCNA, PCNP, PDAP1, PDCD10, PDCD5, PDCD6, PDCD6IP, PDIA3, PDIA4, PDIA6, PDLIM1, PDLIM5, PDLIM7, PDXK, PEA15, PEBP1, PEF1, PEPD, PES1, PEX19, PFAS, PFDN2, PFDN4, PFDN5, PFDN6, PFKL, PFKP, PFN1, PFN2, PGAM1, PGD, PGK1, PGLS, PGM1, PGM2, PGM5, PGRMC1, PGRMC2, PHB1, PHB2, PHF5A, PHGDH, PHPT1, PICALM, PIGS, PIN1, PITPNA, PITPNB, PKM, PKN2, PLAA, PLCB3, PLCB4, PLEC, PLIN3, PLOD1, PLOD2, PLPBP, PLRG1, PLS1, PLS3, PNN, PNP, PNPO, PODXL, POLR1C, POLR2H, PON2, POTEF, PPA1, PPA2, PPIA, PPIB, PPIF, PPM1G, PPME1, PPP1CA, PPP1CB, PPP1CC, PPP1R12A, PPP1R14B, PPP1R7, PPP2CA, PPP2CB, PPP2R1A, PPP3CC, PPP5C, PPT1, PQBP1, PRAF2, PRCP, PRDX1, PRDX2, PRDX3, PRDX4, PRDX5, PRDX6, PREP, PREX1, PRKAR1A, PRKAR2A, PRKCA, PRKCSH, PRKDC, PRMT1, PRMT5, PRPF19, PRPF4, PRPF8, PRPS1, PRPS2, PSAP, PSAT1, PSIP1, PSMA1, PSMA2, PSMA3, PSMA4, PSMA5, PSMA6, PSMA7, PSMB1, PSMB2, PSMB3, PSMB4, PSMB5, PSMB6, PSMC1, PSMC2, PSMC3, PSMC4, PSMC5, PSMC6, PSMD1, PSMD11, PSMD12, PSMD13, PSMD2, PSMD3, PSMD4, PSMD5, PSMD6, PSMD7, PSMD8, PSMD9, PSME1, PSME2, PSME3, PSPC1, PTBP1, PTGES, PTGES3, PTGR1, PTMA, PTMS, PTPA, PTPN11, PUF60, PURB, PXDN, PYGB, PYGL, PYM1, QDPR, RAB10, RAB11B, RAB14, RAB18, RAB1A, RAB2A, RAB32, RAB35, RAB3B, RAB5C, RAB7A, RAB8A, RAB8B, RABEP1, RAC1, RACK1, RAD23B, RAD50, RAI14, RALA, RALGAPA1, RALY, RAN, RANBP1, RANBP3, RANGAP1, RAP1B, RAP1GDS1, RARS1, RAVER1, RBBP4, RBBP7, RBM14, RBM3, RBM39, RBM4, RBM8A, RBMS1, RBMX, RBX1, RCC1, RCC2, RCN1, RCN2, RDX, RELA, RETSAT, REXO2, RHOA, RHOC, RIC8A, RNH1, RNMT, RNPEP, RNPS1, RO60, RP2, RPA1, RPE, RPL10, RPL10A, RPL11, RPL12, RPL13, RPL13A, RPL14, RPL15, RPL17, RPL18, RPL18A, RPL19, RPL21, RPL22, RPL22L1, RPL23, RPL23A, RPL24, RPL26, RPL27, RPL27A, RPL28, RPL29, RPL3, RPL30, RPL31, RPL32, RPL34, RPL35, RPL35A, RPL36, RPL36A, RPL36AL, RPL37A, RPL38, RPL4, RPL5, RPL6, RPL7, RPL7A, RPL7L1, RPL8, RPL9, RPLP0, RPLP2, RPN1, RPN2, RPP14, RPS10, RPS11, RPS12, RPS13, RPS14, RPS15, RPS15A, RPS16, RPS17, RPS18, RPS19, RPS2, RPS20, RPS21, RPS23, RPS24, RPS25, RPS26, RPS27, RPS27A, RPS27L, RPS28, RPS29, RPS3, RPS3A, RPS4X, RPS4Y1, RPS5, RPS6, RPS7, RPS8, RPS9, RPSA, RRAS, RRAS2, RRBP1, RRM1, RRM2B, RRP1, RRP12, RRP9, RRS1, RSL1D1, RSU1, RTCB, RTN3, RTN4, RUVBL1, RUVBL2, S100A10, S100A11, S100A13, S100A6, SAE1, SAFB, SAP18, SAR1A, SAR1B, SARNP, SBDS, SCARB2, SCFD1, SCP2, SCRN1, SDCBP, SDF2L1, SDHA, SEC13, SEC14L2, SEC22B, SEC23A, SEC24D, SEC31A, SEC61A1, SEC61B, SEPTIN10, SEPTIN11, SEPTIN7, SEPTIN8, SEPTIN9, SERBP1, SERPINB6, SERPINE1, SERPINH1, SET, SF1, SF3A1, SF3A2, SF3A3, SF3B1, SF3B2, SF3B3, SF3B5, SFPQ, SFXN3, SGTA, SH2D4A, SH3BGRL, SH3BGRL3, SH3BP4, SHMT1, SHMT2, SKIC8, SKP1, SLC16A1, SLC16A3, SLC25A1, SLC25A13, SLC25A24, SLC25A3, SLC25A5, SLC25A6, SLC2A1, SLC39A7, SLC3A2, SLC7A1, SLC7A5, SLIRP, SMARCC1, SMC4, SMS, SND1, SNRNP200, SNRNP70, SNRPA1, SNRPB2, SNRPC, SNRPD1, SNRPD2, SNRPD3, SNRPE, SNU13, SNX1, SNX3, SNX5, SOAT1, SOD1, SPAG9, SPARC, SPART, SPATS2L, SPCS2, SPCS3, SPEN, SPR, SPTAN1, SPTBN1, SPTBN2, SRI, SRM, SRP14, SRP19, SRP68, SRP72, SRP9, SRPRB, SRRT, SRSF1, SRSF10, SRSF2, SRSF3, SRSF4, SRSF5, SRSF6, SRSF7, SRSF9, SSB, SSR1, SSR3, SSR4, SSRP1, ST13, STAT1, STAU1, STIP1, STK24, STMN1, STOML2, STRAP, STT3A, STT3B, STUB1, STX7, SUB1, SUCLG1, SUCLG2, SUGT1, SUMO2, SUPT16H, SURF4, SUSD2, SYNCRIP, SYNE1, TAF15, TAGLN, TAGLN2, TALDO1, TARDBP, TARS1, TAX1BP3, TBCA, TBCB, TCEA2, TCEAL3, TCOF1, TCP1, TECR, TES, TFG, TFRC, TGFBI, TGM2, TGOLN2, THBS1, THOP1, THRAP3, TIA1, TIGAR, TIMM13, TIMM8A, TIMM9, TJP1, TK1, TKT, TLN1, TM4SF1, TM9SF2, TM9SF3, TMCO1, TMED10, TMED7, TMED9, TMEM165, TMEM97, TMOD2, TMOD3, TMPO, TMSB10, TMSB4X, TNPO1, TNS3, TOMM22, TOMM34, TOMM70, TOP1, TOP2A, TOR1A, TOR1AIP1, TPD52, TPD52L2, TPI1, TPM1, TPM2, TPM3, TPM4, TPP1, TPP2, TPR, TPT1, TRA2A, TRA2B, TRAM1, TRAP1, TRAPPC4, TRIM25, TRIM28, TRIOBP, TRIP6, TRIR, TRMT112, TSC22D1, TSFM, TSPO, TSR1, TUBA1B, TUBA3E, TUBA4A, TUBB, TUBB2B, TUBB3, TUBB4B, TUBB6, TUFM, TWF1, TWF2, TXLNA, TXN, TXNDC12, TXNDC17, TXNDC5, TXNL1, TXNRD1, TYMS, U2AF1, U2AF2, UACA, UAP1, UBA1, UBA2, UBA52, UBAP2L, UBE2D3, UBE2I, UBE2K, UBE2L3, UBE2M, UBE2N, UBE2V1, UBQLN2, UBQLN4, UBR4, UBXN1, UCHL1, UFM1, UGDH, UGGT1, UGP2, UQCR10, UQCRB, UQCRC1, UQCRC2, UQCRH, UROD, USO1, USP14, USP39, USP5, VAMP3, VAPA, VAPB, VARS1, VASP, VAV2, VCL, VCP, VDAC1, VDAC2, VDAC3, VIM, VKORC1, VPS26A, VPS29, VPS35, VTA1, VTN, WARS1, WBP2, WDR1, WDR36, XPO1, XRCC5, XRCC6, YARS1, YBX1, YBX3, YTHDF2, YTHDF3, YWHAB, YWHAE, YWHAG, YWHAH, YWHAQ, YWHAZ, ZC3HAV1, ZMPSTE24, ZNF462, ZNF831, ZNF879, ZYX
Column: Table_5.xlsx-Sheet2-Unnamed_1
Caption: cells were analyzed. MS consistently detected 1,526 human proteins in all three independent experiments (**Supplementary Table S5**)  Click here for additional data file

Paper: PMC7273502
